Paper: PMC3766266 (part 56 of 105)
Gene lists read by software from the paper's tables and supplementary files (Rummagene). Names were converted to human gene symbols, whatever the organism studied; row order is not kept.

Column: 1476-4598-12-70-S6.xlsx-c2_all_v3_1_symbols_7ARACNE_FAe-Unnamed_125
Genes (822): ABCA1, ABCB11, ABCC10, ABHD10, ACADS, ACAT1, ACE2, ACHE, ACKR3, ACP5, ACSM3, ACTA1, ACTB, ACTR2, ACVR2A, ADA2, ADAM12, ADAM15, ADAM17, ADAM19, AGO2, AGTRAP, AKAP1, AKAP13, AKR7A2, ALDH2, ALDH3A1, ALDOA, ALDOB, ALG3, ALOX15B, ALOXE3, ALPK3, AMIGO2, ANGPTL4, ANKRD1, ANKRD40, ANKRD63, ANTXR1, ANXA1, AP1B1, AP1S1, AP2M1, AP4S1, APP, AQP4, AREG, ARHGAP45, ARL2BP, ASB6, ASNS, ASPM, ASPN, ATF3, ATF6B, ATG5, ATP5F1A, ATP5IF1, ATP5MG, ATP6V1B2, ATRN, AVPR1B, B4GALNT4, BAG3, BAX, BCAS4, BCL11A, BCL6, BDP1, BHLHA15, BLCAP, BLMH, BMAL2, BMP2, BMP5, BRAF, BRD1, BRMS1, C9orf50, CACNA1G, CALM2, CALML6, CAMKK2, CASP10, CASP3, CASP4, CAT, CBFB, CBX5, CCDC117, CCL20, CCL5, CCNA1, CCSER2, CCT2, CCT5, CD151, CD1D, CD200, CD28, CD79A, CDC27, CDC7, CDCA3, CDH19, CDH8, CDK1, CDK5, CDKN1A, CDKN2AIP, CDKN2C, CDS1, CEACAM21, CEMIP, CEMIP2, CENPF, CEP55, CERS4, CERS6, CFAP53, CFH, CGRRF1, CHD1, CHD3, CHIC2, CHMP1B, CHMP4C, CHN2, CIART, CISH, CKS1B, CLCA1, CLDN10, CLDN3, CLEC3B, CLIC1, CLTB, CMPK2, CNDP2, CNKSR3, CNN1, CNN3, CNPPD1, CNTLN, COL10A1, COL1A1, COL3A1, COL6A1, COMMD9, COPB2, COX5B, COX7A1, CREB1, CRLF2, CSRP2, CSTF2, CTSB, CTSG, CTSH, CUX2, CWF19L1, CX3CL1, CXCL2, CXCL8, CYC1, CYGB, CYLD, CYP2C19, CYP2W1, CYP3A7, CYP4A11, CYP4F12, CYP51A1, D2HGDH, DCTN4, DDAH1, DDIT3, DDR1, DDX19A, DEFA5, DEGS1, DERL1, DEXI, DGKK, DHX8, DLGAP5, DMD, DNAAF2, DNAJA1, DNAJB1, DNAJB14, DNAJC7, DNAJC9, DOK2, DPP4, DPPA3, DUSP1, DUSP12, DUSP22, DUT, DYNLT4, DYRK1B, EBP, EEF1B2, EFHD1, EIF1, EIF6, ELOVL6, EMCN, ENPP2, ENTPD1, EPB41L1, EPHB3, EPM2A, ERI2, ESAM, ESRP1, ESRRG, ETFA, ETFDH, EVA1A, EXOC5, EXT1, FABP5, FAF1, FAM170A, FAM20B, FAM241A, FAM50A, FARP2, FASN, FBLN2, FBLN5, FBXO25, FBXW11, FBXW7, FGF3, FLYWCH2, FOS, FOSL2, FOXA2, FOXF2, FOXK2, FRMD1, FSCN1, FZD3, FZR1, G0S2, G2E3, GABARAP, GABRA6, GABRE, GAD2, GALNT16, GATA6, GATD3, GCN1, GEM, GEMIN8, GET4, GFER, GFM1, GFPT2, GGH, GGT7, GHR, GIMAP8, GINS2, GLCE, GLO1, GNAQ, GNB2, GNG11, GNG12, GNLY, GOLGA8H, GPCPD1, GPM6A, GPR143, GPX2, GRAP, GRB10, GRIP2, GSC, GSK3B, GSTM3, GSTP1, GTF2F1, GTF2H4, GTF3A, GUCY1B1, GUCY2C, H2BC12L, H2BC21, H3C14, HACE1, HAND2, HAPLN1, HBD, HCAR2, HCK, HCLS1, HEXA, HGD, HIKESHI, HIPK2, HJURP, HK2, HLA-B, HLA-DQB1, HLA-DRA, HLA-E, HMGB2, HMGCS1, HMGXB4, HMMR, HNRNPA1, HNRNPDL, HNRNPU, HOXA13, HOXA9, HOXC6, HOXD10, HPD, HPN, HPX, HRCT1, HRH1, HSF1, HTRA2, HYPK, ICA1, ID2, IFI30, IFIT1, IFIT2, IFITM10, IFRD1, IGFBP1, IL10, IL15RA, IL18R1, IL1RAP, IL33R, IL7R, ILF2, INHBC, INHBE, IRF4, IRF5, IRGM, IRX1, ISG15, ITCH, ITGA10, ITGA6, ITGB7, ITM2A, ITPR3, ITPRID2, ITSN2, IVD, JAK2, JCHAIN, JMJD8, KAT7, KCNA6, KCNE3, KCNJ10, KCTD3, KIAA0930, KIF11, KIF20A, KIF20B, KIF2B, KISS1R, KIT, KL, KLF10, KLHDC10, KLHL12, KMO, KPNA4, KRT14, KRT6B, KRTAP4-5, KYAT3, LAMP3, LAMP5, LAPTM5, LDHA, LEPR, LGALS1, LILRA1, LILRA4, LLPH, LMNB2, LMO2, LPAR1, LRIG1, LRP4, LRRFIP1, LST1, LTBP2, LTBP4, M6PR, MAGOHB, MAP1B, MAP1LC3B, MAP3K1, MAP7, MAPK1, MAPK6, MAPT, MARCKS, MARVELD2, MATN3, MAX, MBD2, MCFD2, MCM10, MCM2, MDN1, MELK, METTL13, MFF, MGAT4C, MLH1, MMP1, MNAT1, MOB3C, MORC4, MPDU1, MPP1, MPPE1, MPV17L, MRPL13, MRPL32, MRPL42, MRPL57, MRPS18A, MSR1, MSX2, MTCH2, MTDH, MTFP1, MTHFD2L, MTUS1, MUC3A, MX1, MYB, MYBL1, MYL1, MYLK, MYO1D, MYO5C, MYOF, MYRFL, NAB2, NAMPT, NASP, NAV1, NCAPG, NCK1, NDP, NDRG1, NDUFAF2, NDUFB2, NDUFB7, NDUFS5, NDUFV1, NEBL, NEDD4, NEK8, NELFA, NELL1, NET1, NFIB, NFYA, NID2, NINJ2, NIPSNAP1, NIPSNAP3A, NKAPD1, NKTR, NLRP2, NMRK2, NOS3, NPEPPS, NPVF, NR2F1, NRG1, NUCKS1, OAZ2, OGFRL1, OGG1, OR10H2, OR1E1, OR1F1, ORC5, ORMDL2, OVOL1, P2RY11, PAG1, PAK1, PAMR1, PAN2, PCGF2, PCSK1N, PCYT2, PDE6B, PDIK1L, PDK3, PDK4, PDXK, PENK, PEX16, PFDN6, PFKP, PFN2, PGAP6, PGK1, PGLS, PHF14, PHF3, PIK3R2, PIK3R3, PIM1, PIPOX, PKP2, PLAAT4, PLCD1, PLCG2, PLEKHB1, PLK1, PLK2, PLOD2, PLSCR1, PLTP, PLXNA2, PMCH, PMS2, PNO1, PNPLA2, PODXL, POFUT1, POLA1, POLM, POLR2J, POM121, PPIA, PPIC, PPP2CA, PPP2R2D, PPP3CA, PPP4R3B, PRDX2, PRDX4, PRIMPOL, PRKAR2A, PRKCI, PRMT1, PRMT5, PRMT6, PRR11, PRRX1, PSEN2, PSMB10, PSMB3, PSMB8, PSMB9, PSMC3IP, PSMD10, PSMD12, PSME1, PSMF1, PSMG1, PSPN, PSRC1, PTGDS, PTHLH, PTMA, PTMS, PTPN11, PTPN21, PYROXD2, QDPR, QKI, QSOX1, RAB27A, RAB33A, RABEP1, RALGPS1, RALY, RANBP1, RANBP9, RBL1, RBM14, RBM15, RBM4, RBM47, RELL1, RFC5, RHBDF1, RHEB, RHOB, RIPPLY3, RMI1, RNASE4, RNF11, RNF150, RNF220, RNF40, ROCK2, RPA2, RPGRIP1, RPS24, RPS26, RPS6KA6, RRM1, RRP12, RUNX3, RWDD1, RXYLT1, RYR1, S100A2, SACS, SAP18, SAP30, SBK1, SCAMP2, SCAMP3, SCEL, SCHIP1, SCN5A, SCNM1, SCUBE1, SDC2, SEC11C, SEC14L2, SEC23IP, SERP1, SERPING1, SESN3, SEZ6L2, SFXN1, SH3GLB1, SHMT1, SHMT2, SIK1, SIKE1, SINHCAF, SKAP2, SKP1, SLC11A2, SLC12A3, SLC16A7, SLC17A5, SLC1A4, SLC1A5, SLC25A33, SLC2A4, SLC30A9, SLC37A4, SLC38A4, SLC39A13, SLC52A3, SLC5A7, SLC9A1, SMAD4, SMARCB1, SMC1A, SMC6, SMS, SNAPC5, SNRPD2, SNX18, SNX27, SORBS1, SOS2, SOX14, SOX15, SPANXN4, SPC24, SPEN, SPG21, SPIB, SPINK8, SPRING1, SPRR1A, SPTLC2, SPX, SRGAP2, SRSF4, SS18, SSBP3, ST14, ST3GAL6, ST6GAL2, STARD4, STAT2, STK17A, STK3, STOX1, SULT2A1, SUSD3, SVEP1, SYF2, SYK, SYNE3, SYPL1, TACSTD2, TAF5, TAF5L, TAFA2, TBC1D1, TBC1D9B, TBX3, TCF20, TCF7L2, TCN2, TCP11L1, TESC, TFCP2L1, TFEC, TFPI, THAP2, THBS1, THOC2, THOP1, TIGD2, TIMP1, TLK1, TLK2, TMCC1, TMEM109, TMEM158, TMEM177, TMEM186, TMEM255A, TMEM64, TMPRSS11B, TMPRSS2, TMSB15A, TNFAIP6, TNIP2, TNRC6C, TOGARAM1, TOPBP1, TOX4, TPMT, TRIM16, TRIM2, TRIM24, TRIOBP, TRIP13, TRO, TRPC1, TRPV1, TSC22D3, TSEN2, TSGA10, TSKU, TSPAN18, TSPAN7, TTC22, TTC9, TTF1, TUT4, TWF2, TXNL4B, TXNRD1, TYROBP, TYRP1, UACA, UBA52, UBAC1, UBE2D3, UBE2S, UBE2T, UCP2, UFL1, UGCG, UGT8, UQCRB, UQCRH, USP6NL, UTP18, VAV3, VBP1, VCP, VILL, VN1R5, WARS1, WAS, WBP2, WFS1, WNT5A, XDH, XPO1, YBX1, YIPF2, YPEL1, YWHAB, YWHAE, ZBED4, ZC3H12A, ZC3H3, ZDHHC16, ZDHHC4, ZFP3, ZNF239, ZNF260, ZNF428, ZNF451, ZNF517, ZNF614, ZNF628, ZNF652, ZNF771, ZSWIM2, ZWINT

Column: 1476-4598-12-70-S6.xlsx-c2_all_v3_1_symbols_7ARACNE_FAe-Unnamed_126
Genes (815): A2M, AAAS, AASS, ABHD6, ABRAXAS1, ACADS, ACAT1, ACOT7, ACSS2, ACTC1, AGR2, AGTR1, AIMP1, AIMP2, AJUBA, AKIP1, AKT3, ALDOB, ALOX5, AMPD2, AMPD3, AMY1A, ANG, ANK2, ANXA4, AP4S1, APBA1, APC, APEH, APOE, ARHGAP26, ARHGAP29, ARHGEF2, ARID5B, ASF1A, ATP2B1, ATP2C1, ATP6V0A1, ATP6V0D1, ATP7A, ATRX, AURKA, AVPR2, AZGP1, B3GLCT, B3GNT5, BAG1, BAZ1A, BBIP1, BCAP29, BCL2, BCL2L11, BEST1, BHLHE40, BIN1, BIRC5, BLVRB, BMP2K, BMPR2, BRF1, BTG1, BTG2, BTG3, C15orf62, C16orf54, C1QB, C1QC, C1R, C2orf68, C5orf47, CACNA1D, CALML6, CALR, CAMK1G, CAMK4, CAPN2, CASC3, CASP4, CASP7, CBFB, CBR1, CBS, CCDC181, CCL2, CCNB1, CCNC, CCND1, CCNE2, CCR7, CD2AP, CD38, CD44, CD47, CD79B, CD80, CDA, CDC25A, CDC6, CDC7, CDH1, CDH22, CDH3, CDK1, CDK16, CDK17, CDK19, CDK2, CDK4, CDKAL1, CDKN1A, CDKN2AIP, CEACAM6, CEBPB, CEBPD, CELF2, CENPE, CENPN, CEP95, CES1, CFLAR, CGN, CHD1, CHIT1, CHKA, CITED2, CKAP2, CKAP2L, CKS2, CLDN1, CLDN10, CLDN15, CLDN2, CLEC4E, CLIC4, CLIP1, CLK1, CLK4, CLN5, CLNK, CLSTN3, CLU, CNDP2, CNN3, COL4A2, COMMD7, COQ9, CPT1A, CRELD2, CRH, CRHR1, CRISP3, CRY1, CSE1L, CSPG4, CSPG5, CTSK, CTSV, CXCL16, CYP1A1, CYP2C8, DAAM1, DAPK1, DCAF8, DCK, DCLRE1C, DDAH2, DDIT4L, DDR2, DDX51, DEDD2, DENND5B, DHFR, DHH, DIAPH3, DKC1, DLST, DLX2, DNA2, DNAJA1, DND1, DOK1, DPP10, DPYSL2, DRAM1, DRC2, DSC1, DTYMK, DUSP16, DYNC2I2, E2F8, ECE1, EDN3, EEF1A1, EFCAB11, EIF2B3, EIF4E2, EIF5A, ELP2, EMC10, EMID1, EMP2, ENAH, ENDOG, ENDOU, ENG, ENOPH1, ENTPD4, EPB41L3, EPYC, ERBB2, ERBB3, ERBB4, ERCC2, ERCC6L, ERG, ERGIC1, ERMAP, ESCO2, ESF1, EXOC7, EXOSC8, EZR, FABP5, FABP9, FADS1, FAM114A1, FAM13A, FAM168B, FAM89B, FANCB, FBL, FBLN2, FBP1, FBXL2, FBXL3, FBXW4, FEN1, FFAR3, FGFBP1, FGFR3, FGFR4, FGL1, FGR, FHL1, FKBP10, FNDC5, FOXA3, FRMD4A, FRMPD4, FRY, FRYL, FSTL1, FZD2, FZD6, GABPA, GAK, GALC, GBP1, GBP2, GCN1, GDF10, GEM, GEMIN4, GFM2, GGCX, GGH, GIPC1, GLIS1, GLOD4, GLS, GMPS, GNAI1, GNB3, GNG11, GNG12, GNGT1, GOLIM4, GOLPH3L, GPAM, GPD1L, GPR6, GRB10, GRK6, GRM1, GSTO1, GTF2F1, GTSE1, GZF1, GZMA, H2BC11, H3C7, HACD3, HADH, HADHB, HAT1, HDAC1, HELLS, HEPH, HIGD1A, HIP1, HIP1R, HLA-DQB1, HMGA2, HMGN5, HNRNPA3, HNRNPL, HOXA13, HOXA5, HPGD, HPGDS, HR, HRH2, HS3ST1, HSPA6, HSPA8, HSPA9, HSPH1, HTATSF1, HTR2C, HTR5A, IDH2, IDH3B, IFI27, IFNK, IFT27, IFT56, IGF1, IGF2BP1, IGF2BP2, IGFBP2, IGFBP6, IGFBP7, IL12RB2, IL17RA, IL27RA, IL7, ING1, INHBA, IRF1, IRF4, IRF6, IRX3, IRX5, ITGA2, ITGA6, ITGAV, ITGB3, ITM2B, ITPR1, JAG2, JUP, KAT2A, KAT6B, KBTBD8, KCNA7, KCNIP4, KHDRBS2, KIAA0586, KIAA2013, KIF23, KLF6, KLF9, KLHDC7A, KLRD1, KNG1, KPNA2, KRT15, KRT18, L1CAM, LAMA5, LAMC1, LAMP3, LARGE1, LCP1, LGALS1, LINGO4, LMAN1, LMNB1, LOXL1, LPAR1, LPAR3, LPCAT4, LPIN2, LPP, LRRC61, LRRN1, LSM4, MAB21L2, MAB21L4, MAFF, MANSC4, MAP1B, MAP2K1, MAPK6, MAPK8IP1, MARCHF5, MARCHF7, MARK2, MAST1, MAST4, MAT2B, MBD2, MC3R, MCL1, MCM3, MDK, MED1, MED21, MED22, MED6, MFGE8, MFN1, MGLL, MGST3, MID1IP1, MIF4GD, MLF1, MMD, MMP13, MMP24, MMP9, MOCOS, MORF4L2, MPND, MRPL17, MRPL28, MRPS12, MRPS18B, MRPS28, MS4A2, MSH2, MSLN, MSN, MTERF3, MTFR2, MTMR11, MTURN, MTUS1, MUC3B, MUL1, MUS81, MXI1, MYBL2, MYCBP, MYCN, MYD88, MYF6, MYL11, MYL2, MYO1D, MYO7A, NAA35, NCAPH2, NCBP2, NDUFA10, NDUFB11, NDUFB8, NDUFS2, NDUFV3, NEUROD2, NFIB, NFX1, NGF, NIT1, NKAP, NKD1, NME1, NMRK1, NPTX2, NR1D2, NRIP1, NRP2, NT5C1B, NTAN1, NUDC, NUDT5, NUP153, NUP155, NUP205, NUP62CL, NUP98, OR10H1, OR1E2, OR1L8, OR52B4, OXTR, P4HB, PAICS, PAK1, PAK2, PALM2AKAP2, PARP12, PARVG, PBX2, PCF11, PCK1, PCK2, PCNX3, PCSK2, PCSK7, PCYT1A, PDCL, PDLIM3, PEAK1, PFDN1, PGAM1, PGF, PGM1, PHYH, PIGR, PIK3CA, PIK3R1, PILRB, PIM2, PIP4K2B, PIP5K1B, PIPOX, PITPNM1, PJA1, PLA1A, PLA2G10, PLA2G4A, PLAAT3, PLAC9, PLAGL1, PLAUR, PLCB2, PLK1, PLK2, PLSCR1, PLXNA1, PMM1, PNMA2, PNOC, POLD1, POLR2J3, POLR3E, POT1, PPIF, PPP1R7, PPP2CA, PPP2R1B, PPP2R5A, PPWD1, PRDX5, PREX1, PRKAR2B, PRKCD, PROCR, PROKR1, PROS1, PRR5L, PRSS23, PRTG, PRTN3, PSAP, PSIP1, PSMB10, PSMB3, PSMB4, PSMC1, PSMD11, PSMD13, PSMD3, PSME2, PSPC1, PTGER3, PTGIS, PTGS2, PTPN11, PTPN18, PTPN22, PTPRK, PUDP, PYROXD1, RAB25, RAB27A, RALGAPA1, RALGDS, RARRES2, RASGRP1, RASSF2, RBBP8, RBMS1, RBMS2, RBMX, RC3H2, RCAN2, RCL1, RCOR1, RDH11, RECK, RELN, REPIN1, REPS2, RFC5, RGL1, RGS3, RHNO1, RHOBTB3, RHOH, RIBC2, RICTOR, RILPL2, RIPOR2, RNASE1, RNF182, RNF187, RNF6, RORA, RPA3, RPGR, RPIA, RPL10, RPL10A, RPL37, RPL5, RPS21, RPS25, RPS27, RPS8, RRAGA, RRAS, RRM2, RRP12, RRP15, RRP8, RTN2, S100A1, S100A2, S100A8, SAMHD1, SAT1, SATB2, SBNO1, SC5D, SCARB2, SCRG1, SCRN1, SDC2, SDF2, SDR9C7, SEC23A, SELENOT, SEMA4D, SERBP1, SERPINA1, SERPINA12, SERPINB1, SET, SEZ6L, SF3A3, SF3B5, SGCB, SIGMAR1, SIRPA, SLC10A1, SLC11A2, SLC12A9, SLC25A29, SLC25A47, SLC28A3, SLC2A4, SLC30A5, SLC35B4, SLC39A14, SLC43A1, SLC46A3, SLC9A7, SMAD3, SMC4, SMTN, SMYD3, SNF8, SNRK, SNRPC, SNRPD3, SNX1, SOCS4, SOD2, SOX1, SOX2, SPA17, SPAG4, SPIN1, SPRY2, SQSTM1, SRGN, SRSF4, SRSF7, STMN3, STMN4, STX3, STX5, SUPT6H, SWT1, SYNGR2, TAC3, TADA3, TAF5, TAF6, TAMM41, TAOK3, TARS1, TAS1R3, TBC1D10B, TBC1D9, TBCC, TBX3, TCERG1, TCF7L2, TCN1, TCN2, TCOF1, TCP1, TENT2, TESC, TESK2, TF, TFDP1, TFF2, TFPI, TGFBI, THEM4, THPO, TIA1, TIMP1, TIMP3, TIPARP, TK1, TM4SF1, TMEM120B, TMEM134, TMEM135, TMEM165, TMEM61, TMEM64, TMSB4X, TNFRSF1B, TNFSF14, TNFSF15, TNFSF4, TNK2, TNNI2, TNS1, TOE1, TOP2A, TPM2, TPP2, TPR, TPT1, TRAF3, TRAPPC10, TRAPPC4, TRIM32, TRIM9, TRMT1, TRUB1, TSC22D1, TSKU, TSPAN3, TSPO, TST, TTC21B, TTC3, TTC7B, TTYH1, TUBB2B, TXNL4B, TXNRD2, TYMS, TYROBP, UACA, UAP1, UBAP2L, UBASH3B, UBE2L3, UBR2, UCK2, UCN3, UCP1, UHRF1, UQCR10, UQCRC1, UQCRC2, VIM, VMO1, VPS13A, VPS4B, WDCP, WNT6, WNT7A, WRAP53, WSB1, WWC2, XK, XPO4, XRCC2, YWHAB, ZBTB14, ZC3HAV1, ZCCHC9, ZFAND6, ZFP36L1, ZFPL1, ZFPM2, ZFR, ZIK1, ZNF185, ZNF251, ZNF384, ZNF44, ZNF530, ZNF768, ZNRF2

Column: 1476-4598-12-70-S6.xlsx-c2_all_v3_1_symbols_7ARACNE_FAe-Unnamed_127
Genes (813): ABAT, ABCC6, ABHD1, ABHD14B, ABTB3, ACADL, ACBD3, ACOT11, ACOT13, ACSL3, ACSS2, ACTN1, ACTR1A, ACTR3, ACVR1, ADAM28, ADCY1, ADD1, ADGRG2, AFG2B, AGPS, AHR, AIFM1, AIRIM, AKR1A1, AKR7A3, AKT2, ALDH2, ALDH3A2, ALDH7A1, ALDOC, ALK, ALPK2, AMOTL1, ANAPC5, ANGPTL3, ANKEF1, ANLN, ANP32A, ANXA1, ANXA2, APBB2, APOA5, APOBEC3B, APOE, AQP3, ARHGAP5, ARHGEF28, ARL2, ASCC1, ASPDH, ATF1, ATL3, ATN1, ATP2B4, ATP5F1A, AURKB, AVP, AXIN2, B4GALT1, BANP, BATF, BATF3, BBIP1, BBS10, BCAM, BCL2L1, BCL7A, BCL7B, BFSP2, BIRC3, BKGD, BLMH, BLTP2, BMP7, BRD3OS, BRF1, BRI3BP, C1QA, C1orf54, C20orf96, C2orf68, C3AR1, CA2, CACNA2D1, CALML4, CAMK2A, CAMK2N1, CAPRIN2, CASK, CASP1, CASP3, CASP9, CAVIN2, CBLB, CCDC134, CCDC28A, CCDC82, CCL2, CCL21, CCND2, CCNG1, CCNG2, CCT7, CD177, CD320, CD40LG, CD44, CD59, CDA, CDCA5, CDCA7L, CDH6, CDHR2, CDKN2B, CDKN3, CENPF, CEP135, CEP55, CERS2, CFAP46, CFLAR, CFTR, CGGBP1, CGREF1, CHERP, CHI3L1, CHRNA5, CHST1, CHURC1, CILP2, CIMAP1B, CIP2A, CIT, CITED2, CLCN6, CLOCK, CLPTM1, CLTA, CMC1, CMTM6, CNDP2, CNIH1, CNIH3, CNKSR3, CNN1, CNOT3, CNOT6, CNTN2, COL4A6, COL6A3, COPS5, COQ4, CORT, COX11, COX18, COX6A2, CP, CPT2, CREB5, CRHR2, CRTAP, CTAGE9, CTNNA1, CTNNB1, CTPS1, CTPS2, CTSB, CTSL, CUL4B, CX3CL1, CXCL3, CXCL5, CXCR1, CXXC5, CYB5R1, CYBA, CYBRD1, CYP17A1, CYP1A1, CYP2D6, CYP4B1, DAD1, DBF4, DBT, DCBLD2, DCUN1D3, DDB2, DEK, DEPP1, DHODH, DHRS12, DHX37, DIDO1, DIPK1A, DKK3, DLX3, DMPK, DNAAF10, DNAJB9, DOCK5, DPPA4, DPYSL2, DRAM2, DRC8, DRD4, DSE, DTX3L, DUOXA2, DUSP10, DUSP4, DUT, DYNC1H1, DYNLT5, DYSF, E2F3, EBF3, EBNA1BP2, ECM1, EEF1B2, EEF1D, EFEMP1, EFHD2, EGF, EGR1, EID1, EIF3I, EIF3J, ELOVL2, EMID1, EMP2, ENO3, ENPP2, EP300, ERGIC2, ETAA1, EVL, EXPH5, EZH2, F11R, F13A1, FABP5, FAM171A1, FAM81A, FAM90A9, FANCL, FARSA, FAXC, FDX1, FERMT3, FGF18, FGF7, FGFR2, FHIP1A, FHL1, FKBP7, FLT1, FLT4, FMOD, FRMD5, FXN, FXYD2, FXYD3, FYN, FZD2, FZR1, GAB2, GABRA3, GAPDH, GATA3, GATAD2B, GFER, GFRA1, GGH, GHSR, GINS3, GIT2, GJB3, GLRX, GLUD1, GNAI3, GNG3, GNGT2, GNL3, GNS, GOLGA4, GOLGA8A, GOLGA8B, GP5, GPC6, GPI, GPM6A, GPR18, GPR180, GPS1, GPSM2, GRB7, GRIA3, GRIK3, GRIN2C, GRM8, GRP, GSTA3, GSTM3, GSTP1, GSTT4, GTF3A, GTPBP2, GTPBP6, GZMK, H2BC5, HACL2, HDAC2, HELLS, HGF, HINT3, HLA-DPA1, HLF, HMGCS1, HMGCS2, HNF4A, HNRNPDL, HNRNPL, HSD17B11, HSD17B4, HSPH1, HTR1A, IARS1, ICOSLG, ID3, IDE, IDH3A, IER2, IFIT5, IFNG, IFT57, IGDCC3, IGF2R, IGFBP3, IGFBP6, IGSF6, IKZF1, IL11, IL1RAP, IL1RN, IL33, ILF3, IMMT, IMPDH1, INPP5E, IPO5, IRAG1, IRF2, IRF4, IRF7, ISLR, ITCH, ITFG2, ITGAV, ITGB1, JUN, KBTBD7, KCNA10, KDM1A, KDM5A, KIF18B, KIF23, KIF3B, KLC1, KLC4, KLF2, KLF4, KLF9, KLHL21, KLHL23, KRT25, LAMB3, LAMC2, LAMP3, LARP1, LARP6, LDHAL6B, LGALS8, LILRA1, LIMCH1, LMAN1, LMX1A, LMX1B, LPCAT1, LPIN1, LRATD2, LRFN3, LRIG3, LRRC15, LRRC37B, LRRC41, LRRC8E, LXN, LYPD2, LYPLA1, LYZL6, M6PR, MACIR, MAML1, MANF, MAP1B, MAPKAPK3, MAPRE2, MARCHF5, MCCC1, MCM2, MCM4, MCUB, MDGA1, ME1, MEA1, METTL26, MFAP2, MFSD2A, MGST1, MIER2, MKKS, MKRN1, MMADHC, MORN2, MOS, MPHOSPH6, MRC2, MRFAP1, MRPS12, MSTN, MSTO1, MT-CO1, MT1X, MTDH, MTUS1, MUC5B, MXRA8, MYBPH, MYC, MYCL, MYL12B, MYLIP, MYRF, N4BP2L2, NAE1, NAMPT, NAP1L1, NAP1L2, NAP1L5, NBPF14, NCAM1, NCAPD2, NCDN, NCOR2, NDC80, NDRG1, NDUFA10, NDUFB4, NDUFS4, NDUFS6, NEDD4, NEDD8, NELFA, NELL2, NEO1, NFKBIA, NFKBIB, NFYB, NFYC, NHERF1, NID2, NIF3L1, NKX2-5, NME4, NMNAT2, NNT, NOP16, NPL, NPM1, NPNT, NQO1, NR1D1, NR4A3, NRDE2, NSMAF, NTRK2, NTRK3, NUDT15, NUP133, NUP50, NUP93, ODAD1, ODC1, OLIG1, OPCML, OPN3, OR1D4, OR1N2, OR7C2, ORC6, OSBPL3, P2RY13, PAG1, PAPOLA, PAPSS2, PARD6B, PARN, PARP11, PBK, PCMTD2, PCNA, PCTP, PCYOX1, PDE6G, PDE8A, PDLIM1, PDLIM3, PDXK, PDZK1IP1, PEA15, PENK, PFKFB2, PFKFB3, PFKP, PGAM2, PHB1, PI16, PIK3CA, PIK3CB, PIK3CD, PIK3R5, PKM, PLA2G4F, PLAT, PLCB3, PLD6, PLEKHA5, PLEKHH1, PLTP, PMP2, PNP, PNPLA8, POLD2, POP4, PPIA, PPIC, PPIE, PPP2R2C, PPT1, PRDM2, PREX1, PRKCA, PRKCE, PRKCQ, PRL, PRPF39, PRR16, PRSS35, PRTN3, PSAT1, PSG11, PSMB10, PSMB3, PSMB8, PSMB9, PSMC1, PSMC2, PSMC6, PSMD12, PSMD6, PSME1, PTGER4, PTGS1, PTTG1, PXN, PYCARD, PZP, QPRT, RABGAP1, RABGAP1L, RACK1, RAD1, RAD54L, RAE1, RALYL, RAP1B, RASA3, RBM47, RBPJ, RBPMS, RCN1, RCN3, RDM1, REEP3, REG3A, REM2, REV3L, REXO2, RFC5, RHEB, RHOA, RHOH, RILPL2, RIT2, RNASEH2A, RNF128, RNF25, RNF34, RORC, RPA1, RPAP3, RPL18A, RPL5, RPN1, RPP14, RPS26, RPS27, RPS27A, RRAS2, RTN2, RXFP1, S100A11, S100A14, S1PR1, SARAF, SASH1, SBF2, SCARF1, SCG3, SDC1, SDC2, SDC4, SEC24C, SEC61A1, SEC63, SEMA3B, SERF2, SERPINA3, SERPINE2, SESN3, SETMAR, SEZ6, SFSWAP, SGCB, SGCE, SH3BP5, SHCBP1, SHISA2, SHQ1, SIDT1, SIKE1, SKAP1, SLAMF1, SLAMF8, SLC16A1, SLC16A3, SLC17A7, SLC1A6, SLC25A14, SLC28A1, SLC29A1, SLC2A3, SLC30A10, SLC35A3, SLC38A10, SLC39A1, SLC39A10, SLC39A14, SLC39A8, SLC43A3, SLC48A1, SLC4A8, SLC51B, SLC7A1, SLFN13, SLIT3, SLPI, SMAD6, SMC2, SMCHD1, SMIM14, SMN1, SMOX, SMURF1, SNAI1, SNCA, SNRPD1, SNRPE, SNRPF, SNTB1, SNX7, SOCS5, SOD2, SOX9, SPAG4, SPIC, SPIN1, SPINT2, SPRY2, SPTBN5, SRD5A1, SRGAP3, SRGN, SRP68, SRPRA, SRSF11, SSBP1, SSBP4, SSX1, SSX2, SSX2IP, ST8SIA2, STAT3, STIP1, STK17B, STK4, STMN1, STOML1, STS, SULT1A1, SUSD3, SYNE3, TACO1, TACSTD2, TAF1, TAF9, TANC1, TANGO6, TARP, TBL1X, TBPL1, TBX2, TBXT, TCF12, TCP1, TEAD4, TFIP11, TGFB2, TGFBR3, THBS2, TIMM17A, TJP2, TKT, TLCD3A, TLE3, TLE4, TM9SF1, TMCO1, TMED4, TMEM158, TMEM176A, TMEM268, TMEM41B, TMEM54, TMPO, TMT1B, TNFAIP1, TNFRSF4, TNIK, TOMM40, TOX4, TPM1, TPP2, TPSB2, TRPV6, TSHZ1, TSNAXIP1, TTC8, TTN, TTYH1, TUFT1, TXN, UBE2G2, UBIAD1, UBR5, UCP2, UGDH, UMPS, UNC119, UPB1, USP34, USP9X, VAV1, VDAC1, VEGFA, WARS2, WIPF2, WLS, WNT10A, WSB2, WWC2, WWP2, XPC, YDJC, YES1, YME1L1, YWHAB, YWHAG, YWHAZ, ZBTB38, ZCCHC3, ZDHHC11, ZNF165, ZNF185, ZNF267, ZNF324B, ZNF432, ZNF467, ZNF580, ZNF639, ZNF787, ZWILCH

Column: 1476-4598-12-70-S6.xlsx-c2_all_v3_1_symbols_7ARACNE_FAe-Unnamed_128
Genes (820): AACS, AADACL4, AARD, AASDHPPT, ABHD18, ABHD4, ACBD3, ACOT12, ACRV1, ACTN1, ACTR2, ACYP2, ADAMTS4, ADCY7, ADD3, ADGRG1, ADGRG2, ADGRG3, ADGRG5, ADISSP, ADORA3, AGO1, AHCYL2, AIM2, AKAP10, AKAP6, AKT3, ALAS1, ALDH18A1, ALDH2, ALDH6A1, ALG9, ALOX15B, ALPP, AMOT, ANAPC5, ANGPT2, ANKRD10, ANKRD29, ANKRD34A, AP3M1, APH1A, APLP2, APOOL, AQP3, AQR, AR, ARC, ARHGAP10, ARHGAP35, ARHGEF17, ARL5B, ARMCX1, ASAH2, ASXL1, ASXL2, ATP12A, ATP1B1, ATP2C2, ATP5F1D, ATP5MC3, ATP5MK, ATP6V0A2, ATP6V1A, AURKA, AXL, B4GALT1, B4GALT3, BACH1, BATF3, BAZ1A, BHLHE40, BID, BLMH, BOP1, BRD2, BRD8, BRIP1, BST2, BTRC, BUB3, C12orf75, C14orf132, C1orf21, C1orf54, C3, C4orf33, CABIN1, CABLES1, CACNA1E, CALB1, CALD1, CALM3, CAMK2A, CAMK2B, CAMSAP1, CAPN1, CARD19, CARD9, CBX8, CCDC38, CCDC59, CCDC68, CCDC93, CCKBR, CCL2, CCL20, CCL4, CCL5, CCN1, CCN2, CCNB2, CCND3, CCNH, CCT4, CD24, CD40, CD40LG, CD44, CD52, CDC20, CDC37, CDC42EP2, CDC5L, CDC6, CDC7, CDCA4, CDK2, CDKN2C, CDR2, CDV3, CDX2, CDY2B, CEMIP2, CENPL, CENPN, CEP41, CEP55, CHAF1A, CHCHD6, CHGB, CHL1, CHRDL1, CHST2, CITED1, CITED2, CKMT2, CLCN6, CLDN1, CLDN14, CLIC4, CMTM3, CNN3, COA1, COL11A1, COL4A5, COL5A1, COL6A1, COMT, COX11, COX8A, CP, CPLX1, CPT2, CRADD, CREB5, CRIM1, CRIPTO, CROT, CSF2RB, CSNK1E, CTAG2, CTAGE9, CTBP2, CTNNA1, CTNND2, CTSD, CTSE, CTSV, CTTN, CUL3, CWH43, CX3CR1, CXCL8, CXCR4, CYTH1, DAP, DAPP1, DBR1, DCAF10, DDA1, DDAH2, DDIT3, DEAF1, DECR1, DEDD, DEGS1, DELE1, DENND5A, DHRS9, DIRAS3, DIXDC1, DNAJA2, DNAJB4, DNAJB6, DNAJC7, DNM1, DOCK6, DPP4, DSG4, DUSP11, DUSP5, DUSP9, E2F1, ECEL1, EDF1, EDN3, EFHC2, EFNB2, EIF2AK2, EIF2AK3, ELAVL2, ELL2, ELMO1, ELMOD1, EMILIN1, ENAH, ENOX2, ENTPD1, EPB41L3, EPHA6, EPHX4, EPPK1, EPS15, ERCC5, ERCC6L, ETF1, ETFB, ETS2, ETV4, EVA1C, EVL, F2RL1, FABP1, FAF1, FAM107B, FAM114A1, FAM120AOS, FAM131A, FAP, FARSB, FAS, FASTK, FBLN2, FBN1, FBXO39, FCGR1A, FCHO1, FCMR, FCN1, FEZ1, FGF11, FGF17, FGF19, FHL1, FILIP1L, FKBP14, FKBP1A, FKBP5, FLNB, FN1, FNDC3A, FNDC3B, FNDC8, FOS, FOXK2, FSCN1, FSTL1, FYB1, FZD3, FZD8, G6PD, GAB1, GABPB2, GABRA4, GAD1, GALC, GALNT12, GALNT3, GAP43, GATA3, GCNT2, GCSH, GDPD5, GGTA1, GLG1, GLRA1, GLRX2, GLRX3, GLYAT, GMFG, GNA12, GNG2, GNG4, GNG5, GNRH1, GORASP1, GOSR2, GPA33, GPATCH4, GPC1, GPR171, GPRASP1, GPRC5A, GPSM3, GPT2, GRPEL2, GSK3B, GSTA4, GSTT1, GSTT2, GTF3C1, GUCY1A1, GUCY1B1, GULP1, GYPB, GZMH, H1-5, H2AC6, H2BC21, HAAO, HABP4, HAS2, HBD, HCRT, HDHD2, HEXB, HNF4G, HOMER3, HOXC4, HPCA, HPN, HRH1, HS3ST1, HSH2D, HSPA2, HSPA4, HTR1B, HTR2C, HTR7, IBSP, ICAM3, ID2, IDH3A, IFI16, IFI6, IFIH1, IFT56, IGFALS, IGLL1, IL17RB, IL6, IL6ST, INHBA, INPP5E, IPO9, IQGAP3, IRAK3, IRF1, IRS1, ITGA9, ITGB1, ITGB1BP1, ITGB3, ITPR2, ITPR3, JAK1, JCAD, JMJD8, JRKL, JUN, JUNB, KALRN, KATNBL1, KBTBD2, KCNA4, KCNA5, KCNB1, KCND3, KCNE3, KCNG3, KCNJ2, KCNJ3, KCNMB1, KCNN3, KDM6A, KHSRP, KLC1, KLF4, KLF6, KPNA5, KRT6A, LALBA, LAMC3, LETM1, LIPT1, LMNB1, LMNB2, LNPEP, LPCAT1, LRRC15, LRRC8B, LRRN1, LRRN3, LSM2, LUC7L3, LYAR, MAFB, MAFF, MAGEC1, MAGOHB, MAL, MAP1A, MAPKAP1, MAPKAPK2, MATN2, MATR3, MBLAC2, MBNL1, MCF2L, MCM2, MCM3, MCM5, MCUB, MDC1, MDK, MDM2, MED27, MEF2C, MID1IP1, MITF, MLLT1, MOB4, MPEG1, MPPED2, MREG, MRPL19, MRTFA, MSC, MSH6, MT1X, MTHFS, MTM1, MTMR11, MTPN, MVD, MXI1, MYBL1, MYC, MYH11, MYLK, MYO1C, MYRFL, NADK, NAMPT, NBR1, NCOA3, NCS1, NDRG2, NDUFB1, NDUFB9, NDUFS2, NDUFS3, NEBL, NEDD9, NELFB, NELL2, NES, NFE2L1, NFKB2, NIBAN1, NKTR, NLRP1, NMI, NMT1, NNMT, NPAS3, NPC2, NPS, NPY, NPY1R, NRP1, NSDHL, NSMCE2, NUP205, NUP58, ODF1, OGA, OGFRL1, OLA1, OLFM3, OLFML2B, OMD, OR1D5, OR1N1, OR7A5, OSBP, OXSR1, P2RY14, PACSIN2, PANX3, PAPOLB, PAQR8, PARP12, PCK2, PCLAF, PCM1, PCSK6, PDLIM1, PDP1, PDS5B, PEBP1, PECR, PEDS1, PEG3, PEX19, PFN1, PGAM1, PGD, PGRMC1, PHF2, PHF5A, PHLDA2, PIGR, PIK3CB, PINK1, PISD, PKM, PLA2G4A, PLAT, PLAU, PLCB4, PLP1, PLP2, PNISR, PNO1, PNOC, PNP, PNRC2, POLA2, POLE, POLR2H, POLR3G, POMT1, POSTN, PPFIBP2, PPIA, PPIL3, PPP1R12B, PPP1R14A, PPP1R14C, PPP2CB, PRKCB, PRKCD, PRKCH, PRMT5, PROSER1, PRPS1, PRSS3, PSIP1, PSMA7, PSMB10, PSMB5, PSMC2, PSMC3, PSMD13, PSME2, PTAFR, PTDSS1, PTGER1, PTPN13, PTPRA, PTPRD, PTPRF, PTPRO, PTTG1, PTX3, PUM1, PURA, PWP2, PYGL, RAB11FIP2, RAB3A, RAB3IP, RAB5A, RAB7A, RAB8B, RABGEF1, RACGAP1, RAD51C, RAD54B, RAI14, RALB, RAMP1, RANBP9, RAP1A, RASEF, RASSF9, RB1, RBBP6, RBCK1, RBM12B, RBM28, RBM7, RBMS3, RDH10, RDX, REG3G, RFC3, RFC4, RFX2, RGS22, RIOK2, RIPPLY2, RLIM, RMDN1, RNASEH2A, RND1, RNF111, ROCK2, RP2, RPIA, RPL18A, RPL22, RPL23, RPL32, RPN2, RPS24, RPS27, RPS27A, RPS28, RPS9, RUFY4, RUSC2, S100A8, S100A9, SAE1, SALL1, SAMD12, SAMD4B, SASS6, SCARB2, SDCBP, SDHB, SDHC, SEC14L2, SEC14L5, SEC23B, SEC61B, SELENOK, SEMA4B, SEPTIN11, SERPINB8, SFT2D2, SH3BGRL2, SHC1, SHMT1, SIRPA, SLC12A3, SLC12A7, SLC13A3, SLC16A2, SLC1A3, SLC22A12, SLC22A25, SLC24A3, SLC25A15, SLC25A17, SLC25A51, SLC25A6, SLC2A10, SLC35B1, SLC38A5, SLC6A11, SLC75A1, SLFN12, SNAP25, SNAPC3, SNAPIN, SNRPF, SNX10, SNX27, SNX5, SPAG5, SPATA13, SPHK1, SPOCD1, SPOCK1, SPOPL, SPR, SPRR1B, SPRY1, SPSB2, SPTLC2, SQOR, SRCAP, SRPK1, SRSF1, SRSF2, SRSF7, SST, ST6GALNAC5, ST7, ST8SIA3, STAMBPL1, STC2, STEAP2, STMN1, STMN3, STOML2, STUB1, STX3, SUSD4, SYAP1, SYT1, TAAR8, TAF10, TBC1D9, TCEAL9, TCF7L2, TCP1, TEAD1, TESC, TFAP2C, TFB2M, TFDP1, TFEB, TGM2, THBS4, THOC1, TICRR, TINF2, TIPARP, TK1, TKT, TMEM100, TMEM106A, TMEM143, TMEM158, TMEM163, TMEM64, TMEM70, TMPO, TMSB10, TMSB4X, TNFAIP2, TNFRSF19, TNFRSF1A, TNFSF13B, TOMM22, TOMM5, TOR1A, TOR3A, TPBG, TPM2, TPP1, TPR, TRAF1, TRAF4, TRAPPC8, TRIM17, TRIP12, TRMT10B, TROAP, TSC22D1, TSPAN2, TSR1, TUBA4A, TUG1, TXNL1, TYK2, TYMS, UBE2C, UBE2D1, UBE2D3, UBIAD1, UBR4, UCHL5, UCP3, UGP2, UQCR10, UQCR11, USH1G, USP34, USP4, UTP3, VCAN, VDR, VGLL1, VPS45, WARS1, WASF1, WDR43, WDR49, WTIP, XPOT, YEATS2, ZBP1, ZBTB24, ZBTB39, ZFTRAF1, ZNF112, ZNF248, ZNF445, ZNF574, ZNF703, ZNF765, ZNFX1, ZSWIM1, ZSWIM6
